Gene lists read by software from the paper's tables and supplementary files (Rummagene). Names were converted to human gene symbols, whatever the organism studied; row order is not kept.

Genes (8): CDC20, CHAF1A, DTYMK, FEN1, FIGNL1, H2AX, KPNA2, TUBA1C
Column: tcr-15-10-780-supplementary.pdf-0-Gene

Paper: PMC13743260
